Paper: PMC4819119
Source: Rummagene, which extracts columns of genes from supplementary tables. Genes are given as human symbols even where the study used another organism, and not in the table's order.

Column: IJG2016-3472748.nxml--Gene_symbol
Caption: the differentially expressed genes are known to play a role in ovarian follicular development (**Table 5**)  Differentially expressed genes between ODF1 and PDF1 with known or predicted roles in follicular developmentPPM1KBEX2CYP19A1PRSS23GREB1SERPINE2INHBACYP11A1INHATNFAIP6OPTNPRSS35APOA1GSTA5
Genes (14): APOA1, BEX2, CYP11A1, CYP19A1, GREB1, GSTA5, INHA, INHBA, OPTN, PPM1K, PRSS23, PRSS35, SERPINE2, TNFAIP6
